Gene lists read by software from the paper's tables and supplementary files (Rummagene). Names were converted to human gene symbols, whatever the organism studied; row order is not kept.

Genes (1131): A2ML1 AAR2 AARSD1 ABCA13 ABCA3 ABCC10 ABCC11 ABCC8 ABI3BP ABLIM3 ABR ACACA ACAD10 ACADM ACER3 ACSM6 ACTR3C ADA2 ADAM7 ADAMTS16 ADAMTS19 ADCY8 ADGB ADGRB3 ADGRD1 ADGRL2 ADGRL3 ADIPOR2 AFAP1 AFDN AFF2 AFF3 AGBL4 AHNAK2 AK9 AKAP10 AKAP6 AKAP9 AKIRIN2 AKT1 AKT3 ALDH1A1 ALKBH8 AMMECR1 AMZ1 ANGPT1 ANKRD22 ANKRD30B ANKRD36C ANKS1B ANO4 ANO5 ANP32A ANTXR1 APBA2 AQP8 ARFGEF3 ARHGAP15 ARHGAP21 ARHGAP32 ARHGEF5 ARID1B ARID2 ARID4B ARK2C ARPP19 ARSL ASAP1 ASB15 ASB18 ASB3 ASCC3 ASIC2 ASTL ASTN2 ATAD3C ATG2B ATP13A3 ATP1B4 ATP6V0A4 ATP7A ATP8A2 ATRNL1 ATXN7L1 AUTS2 AVEN B3GALT5 B3GLCT B4GALT4 BABAM2 BAIAP2L1 BANK1 BAZ2B BCKDHB BCL11B BCL2L1 BICC1 BICRA BIN1 BLK BMP7 BMPER BMPR1A BPIFC BPNT2 BRD1 BRINP3 BTBD9 BTC C1orf159 C1orf216 C2CD4A C9 CA12 CABP1 CACHD1 CACNA1A CACNA1B CACNA1C CACNA1D CACNA1E CACNA1H CACNA2D1 CACNA2D3 CACNB2 CADM2 CADPS CADPS2 CAMSAP3 CAP2 CAPN11 CARD19 CARMIL1 CAST CATSPERB CAVIN1 CC2D1A CC2D2A CCBE1 CCDC141 CCDC149 CCDC169 CCDC171 CCDC178 CCDC30 CCDC7 CCDC74A CCDC88C CCSER1 CDC27 CDC42EP4 CDH12 CDH13 CDH18 CDH6 CDH8 CDH9 CDK14 CDK19 CDK8 CDKL4 CDON CELF6 CELSR1 CENPP CEP85 CERS6 CFAP100 CFAP43 CFAP61 CFAP65 CFHR2 CFHR5 CHCHD6 CHIC1 CHLSN CHMP1B CHN1 CHN2 CHODL CHRM3 CHST11 CILK1 CLCN5 CLEC6A CLEC7A CLIP2 CLMN CLMP CLSTN2 CLVS1 CLYBL CNKSR2 CNOT6 CNTN1 CNTN4 CNTN5 CNTNAP2 CNTNAP3 CNTNAP5 COA1 COG4 COL14A1 COL24A1 COL4A5 COL5A1 COL5A3 COL8A2 COLEC11 COLGALT2 COMMD10 COPS9 COQ9 CORO7 COX10 COX11 CP CPA6 CPB1 CPNE8 CREB5 CREG2 CROCC CRTC1 CRYBB2 CSMD1 CSMD3 CSNK1G1 CTNNA3 CTNND2 CUL1 CYB5R3 CYFIP1 CYP3A43 CYP3A7 CYP4F8 CYS1 DAB1 DACH1 DACH2 DAP DAPK2 DCAF1 DCAF12L1 DCAF6 DCC DDX19B DEFA1B DEFB113 DGKB DGKI DHPS DIAPH2 DIAPH3 DIP2C DISP3 DLEC1 DLG1 DLG2 DLGAP1 DLGAP2 DMD DMRT1 DNAH11 DNAH8 DNAH9 DNAJB6 DNAJC21 DNAJC22 DNM3 DOCK1 DOCK2 DOCK3 DOCK5 DOK6 DPP10 DPP6 DPYD DSCAM DSCAML1 DSG1 DST DTNA DTNB DYNC1I1 E2F3 EAPP EBF1 EFCAB6 EFHD1 EGFR EIF2AK1 ELAVL2 ELF1 ELMO1 EML5 ENOX1 ENPEP ENTREP2 EPB41L1 EPHA6 EPHB1 EPN2 EPS8L1 ERBB3 ERBB4 ERICH1 EXOC6B EXPH5 EXT2 EYS FAM13A FAM171A1 FAM185A FAM222A FAM86B2 FANK1 FARP1 FARSB FAT3 FAT4 FBN2 FBN3 FBXL2 FBXO4 FBXW8 FCER1A FGD4 FGF14 FGF18 FGGY FH FHIT FIP1L1 FMNL2 FMO3 FN1 FNDC3B FOLH1 FOXP1 FRMD5 FRMD7 FRMPD4 FRRS1 FSTL5 FYTTD1 GABRA2 GABRA4 GABRA5 GABRB1 GABRG2 GABRG3 GADL1 GAGE8 GALNT17 GALNT18 GALNT2 GALNTL6 GAREM1 GAS7 GASK1B GCA GDA GIMAP8 GLIS3 GLRA1 GLT8D2 GMPS GNAO1 GNAS GNG12 GOLGA3 GOLGA8O GOLIM4 GP2 GPC3 GPC4 GPC5 GPI GPM6A GPR26 GPR6 GPRC6A GRB14 GRB2 GREB1L GRIA1 GRIA2 GRID1 GRID2 GRIK1 GRIK3 GRIN2A GRIN3A GRIP1 GRM7 GRM8 GSAP GSTM2 GSTO2 GTF2IRD1 GTF3C2 GXYLT2 GYPB GZMK H2AJ H3-3A HABP2 HAPLN2 HARS1 HCN1 HDAC11 HDAC2 HEPH HERC1 HERC2 HERC4 HERC5 HES4 HEXIM2 HGFAC HHAT HINT3 HMGA2 HNF1B HNF4G HORMAD1 HOXB3 HPSE2 HS3ST3B1 HTR2C HTR4 HTR7 HVCN1 IFITM10 IFT122 IFT56 IGF1R IGF2BP1 IGF2BP3 IGSF11 IKZF1 IL17REL IL1RAPL1 IMMP2L ING5 INPP5D INSIG1 INSL6 INTU IP6K3 IQCB1 IQGAP2 IRAK2 IRF4 ITFG1 ITGB2 ITPR1 ITPR2 JADE3 JAK1 JAKMIP2 JAKMIP3 JCAD JMJD1C JPH3 KALRN KATNBL1 KAZN KCNAB1 KCNAB2 KCNB2 KCND1 KCND2 KCNH1 KCNH5 KCNH7 KCNH8 KCNIP4 KCNJ3 KCNK10 KCNMB2 KCNQ3 KCTD16 KDELR2 KHDRBS2 KHDRBS3 KIAA0825 KIAA1217 KIAA1549 KIAA1671 KIF21A KIF25 KIF2C KIR3DL2 KLHDC1 KLHL1 KLHL14 KLHL32 KLHL7 KLK5 KLRC2 KPNA7 KRABD2 KRT7 KRTAP4-12 KSR2 KYNU L2HGDH LAMA2 LDHB LDLRAD4 LEKR1 LGALS8 LHFPL2 LHFPL3 LHFPL4 LHX1 LIAS LILRA5 LIMCH1 LINGO1 LIPC LIPE LIPI LITAF LLGL2 LMO2 LPA LPCAT2 LRFN5 LRMDA LRP1B LRPPRC LRRC37B LRRC38 LRRC3B LRRC52 LRRC69 LRRC7 LRRC71 LRRTM4 LSAMP LUZP2 MACF1 MACROD2 MAD1L1 MADCAM1 MAFK MAGI2 MALRD1 MAML3 MAOB MAP3K5 MAP3K7 MAPK4 MAPK8IP3 MBD5 MBNL2 MBTPS1 MCF2 MCF2L MCF2L2 MCM6 MCTP2 MDGA2 ME1 ME3 MED13L MEIS2 MELTF MERTK MFAP3L MFSD8 MGAT4A MIMS1 MINDY3 MINDY4 MKI67 MLIP MLPH MME MMP16 MMP26 MMP27 MMRN1 MNAT1 MOB3B MON2 MRAP2 MRGPRX1 MROH2A MRPS22 MRPS5 MS4A2 MSH3 MTCL1 MTM1 MTSS1 MTUS2 MUC4 MUC5B MUC7 MVB12B MYADM MYL3 MYLK4 MYO3B MYO5A MYSM1 MYT1 MYT1L NAA15 NAIP NALF1 NAP1L4 NAV3 NBAS NBEA NBPF12 NBPF14 NBPF15 NCAM2 NCKAP5 NCOA1 NCOA7 NCOR2 NCR1 NDST3 NDST4 NEBL NECTIN3 NEDD9 NEGR1 NEIL2 NEK10 NEK6 NELL2 NETO1 NEXN NFIA NFRKB NIPA1 NIPBL NKAIN2 NLGN1 NLGN2 NLGN4X NLRP9 NMNAT2 NOL4 NOL6 NOMO3 NOTCH2 NOVA2 NPAS3 NPAS4 NPIPB5 NPIPB9 NPLOC4 NPR3 NPTX1 NR1D2 NR3C1 NRG1 NRG3 NRXN1 NRXN3 NSF NSL1 NSMF NTNG1 NTPCR NTSR1 NUBPL NUP42 NWD2 NXN NXPH1 OLA1 OLFM3 OPCML OPHN1 OR10K1 OR12D3 OR13C3 OR13H1 OR1C1 OR2G2 OR2M2 OR2T35 OR4A15 OR56A1 OR7D2 ORC2 OSBPL2 OSBPL5 OTOP1 OTOP3 OVOL2 PACRG PAEP PAK3 PAM PAPOLG PAPPA2 PARD3 PARD3B PASD1 PAX5 PAX6 PCDH11X PCDH15 PCDH7 PCDH9 PCDHA11 PCDHGA12 PCLO PCNT PCNX2 PCP4 PCSK5 PCSK6 PCSK7 PDE10A PDE11A PDE4D PDE7B PDLIM1 PDYN PGBD5 PGM5 PHACTR1 PHACTR2 PHLPP1 PI4KA PICALM PIGC PIGK PIGN PIK3C3 PIK3CA PIP5K1B PKHD1L1 PKN2 PLAG1 PLAU PLCB1 PLCB4 PLCXD2 PLD5 PLEKHA5 PLEKHA6 PLEKHG1 PLEKHG4B PLEKHM1 PLPPR1 PLS1 PLXDC2 PLXNB3 PMPCB PNPT1 POLD3 POLR2J2 POMZP3 POPDC3 POTEH POTEJ PPFIBP2 PPIP5K2 PPM1L PPP1R14C PPP1R9A PPP2R2B PPP6R3 PRAMEF5 PRDM5 PRICKLE1 PRKAR1B PRKCA PRKCB PRKD2 PRKG1 PRKN PRODH2 PRSS12 PSD3 PSG1 PSMC2 PSPC1 PTER PTGER3 PTGS2 PTH2R PTPRD PTPRN2 PTPRQ PTPRT PUM2 PUS10 PXDN PYM1 QDPR QRICH2 QSOX1 RAB30 RAB31 RAB3C RABEP1 RAD51AP1 RALY RARG RASA3 RASA4B RASAL2 RASD2 RASEF RASSF6 RBBP8 RBM47 RBMS1 RCOR1 RELN RGL1 RGS22 RGS6 RHBDF2 RHBDL3 RHD RIDA RIMBP2 RIMS1 RIMS2 RND3 RNF128 RNF139 RNF144A RNF180 RNF220 RNF24 ROBO2 ROR2 RORA RPL3L RPS6KA2 RPS6KC1 RPS6KL1 RRAD RSF1 RSPH14 RSPO2 RTCB RTN4RL1 RUFY4 RYR1 RYR2 RYR3 SAA4 SACS SALL3 SAMD3 SASH1 SAXO1 SBNO2 SCAI SCFD2 SCN11A SCN2B SCN8A SCOC SDK1 SEC61A2 SELL SEPHS2 SERPINA9 SFXN5 SGCZ SH2D4A SH3BP4 SH3GL3 SHISA9 SHROOM1 SHROOM3 SIK3 SIM2 SIX3 SKA2 SKAP1 SKI SLAMF1 SLC12A8 SLC22A11 SLC24A3 SLC25A12 SLC25A21 SLC25A26 SLC25A36 SLC2A6 SLC30A8 SLC35B3 SLC35E1 SLC35F2 SLC35F3 SLC35G2 SLC35G4 SLC37A3 SLC38A9 SLC4A10 SLC51A SLC5A10 SLC8A1 SLC8A3 SLCO1B3 SLCO2A1 SLCO4C1 SLIT2 SLIT3 SMAP1 SMG5 SMG8 SMOC2 SMPDL3A SMURF2 SMYD3 SNAP91 SND1 SNW1 SNX29 SNX31 SOBP SORCS1 SORCS2 SORCS3 SOX5 SPACA5B SPAG16 SPATA17 SPECC1 SPIDR SPMIP4 SPRED3 SPRR2G SPTBN4 SRD5A3 SRPK2 SS18 SSBP3 ST18 ST6GALNAC3 ST8SIA6 STK38 STPG2 STXBP2 STXBP5L SUB1 SUCLG2 SUGCT SULF1 SULF2 SULT1B1 SV2B SWT1 SYMPK SYNPO2 SYT1 SYT14 TACR3 TAF3 TAF4B TAF5L TAFA1 TAFA5 TANC1 TANC2 TAPT1 TASP1 TBC1D23 TBC1D3B TCAIM TCEA3 TCERG1L TCF7 TCF7L2 TCHH TEKT4 TENM2 TENT5A TFAP2D TFEC TGFBR2 TGOLN2 THSD7A THSD7B TIAM1 TIFA TIGIT TLE1 TLK1 TLN2 TLR3 TM9SF4 TMC1 TMC5 TMCC3 TMCO5A TMEFF2 TMEM100 TMEM116 TMEM132C TMEM132D TMEM150B TMEM150C TMEM168 TMEM200A TMEM263 TMEM41B TMEM53 TMOD1 TMPRSS15 TMTC2 TNFAIP2 TNK1 TOX TP53BP2 TPD52 TPK1 TPO TPPP TPRG1 TPX2 TRAF7 TRAPPC9 TRHDE TRIM49 TRIM5 TRIM9 TRIO TRPC5 TRPM3 TRPM8 TSGA10 TSPEAR TTC23 TTF1 TTLL2 TTLL8 TTLL9 TULP1 TUSC3 TXK UBA7 UBE2D2 UBE2E1 UBE2G2 UBE2I UBE2K UBE2V2 UBE2W UBE3A UBL4A UGT2B28 UNC13A UNC13C UNC80 UQCC2 UQCC4 USH2A USP13 USP17L3 USP38 USP47 UTP4 UTRN UVRAG UXS1 VPS13B VPS50 VPS54 VTCN1 VWA3B VWC2 VWDE VWF WASHC4 WDPCP WDR62 WFDC11 WIPF2 WNT2 WWOX WWTR1 XBP1 XKR6 XYLT1 ZBTB10 ZCWPW2 ZDHHC14 ZDHHC20 ZFAND6 ZFHX3 ZFHX4 ZFR2 ZFYVE16 ZMAT4 ZMYND11 ZNF185 ZNF235 ZNF280D ZNF285 ZNF320 ZNF385D ZNF407 ZNF423 ZNF43 ZNF516 ZNF579 ZNF618 ZNF638 ZNF639 ZNF644 ZNF683 ZNF705A ZNF705B ZNF713 ZNF74 ZNF746 ZNF804A ZNF804B ZNF827 ZNRF2 ZPLD1
Column: CJP2-1-113-s005.xlsx-Suppl_Table2-Unnamed_5
Caption: Table S5. Somatic substitutions and indels  Click here for additional data file

Genes (14): BRAF CTNNB1 EGFR GNAS H3-3A H3-3B IDH1 IDH2 KIT KRAS NRAS PDGFRA PTEN TP53
Column: CJP2-1-113-s004.xlsx-Sheet1-Unnamed_0
Caption: Table S4. Primer sequences and description of the hot‐spot targeted with PGM sequencer  Click here for additional data file

Paper: PMC4858131
